Paper: PMC4154853
Source: Rummagene, which extracts columns of genes from supplementary tables. Genes are given as human symbols even where the study used another organism, and not in the table's order.

Column: pone.0106151.s002.xls-HRFs-Table_S2_siRNA_pools_meeting_inhibitory_criteria_for_HIV-1_M-PMV_or_both_viruses
Caption: 41 siRNA pools in the HIV-1 screen and 52 pools in the M-PMV screen (**Table S2**)  Table S2 provides a list of all the identified 69 genes in both HIV screen and M-PMV screen that qualified the selection criteria. Column A: gene name. Column B: gene ID. Column C: Genbank accession number. Column D: description of the gene name. Column E and G show percent of RT value versus control scrambled siRNA after normalization by intracellular GFP levels in HIV or M-PMV screen when the indicated genes were silenced with pooled siRNAs. Columns F and H provide the corresponding standard deviation (SD) of four experiments. Column I, J, K are GO (gene ontology, http://www.geneontology.org/GO.doc.shtml) classification of molecular function, cellular component and PANTHER protein class of each gene, using the gene ontology PANTHER classification system. ‘Undetectable’ indicates the amount of reverse transcriptase in the sample is below the method detection limit. ‘N/A’ indicates not positive hits in the screen.(XLS)  Click here for additional data file
Genes (68): CAV1, SYNJ2, MAP1LC3A, DNM1, VAV2, AP1M1, SEC13, PICALM, ARPC1B, ERC1, VAMP2, NSF, ADAM10, WASF1, RAB1A, SH3GLB2, SNX2, PI4KA, CLTCL1, BIN1, WASF3, PIP5K1A, RHOA, PACSIN3, RAB29, ARPC2, ASAP2, RAB3C, CAMK1, AP1M2, PIK3C2G, GIT1, EZR, SAR1A, WAS, DNM2, HGS, RAB3B, LIMK1, TNIK, ROCK1, RAB3A, SYNJ1, CBLC, DIAPH1, RAB5A, RAB4B, ITSN2, EEA1, CBL, AP2B1, BECN1, RAB4A, RAB5B, VAMP1, ATG12, RAB2A, ARF1, TSG101, MAP4K2, MAPK8IP3, IP6K3, ARF6, CAV3, CLTC, DNM3, SNX1, CAV2

Column: pone.0106151.s003.docx-0-Table_S3_shRNA_constructs_employed_by_TRCN_clone_number
Caption: were purchased from Sigma-Aldrich (St. Louis, MO, USA). The specific constructs are listed in **Table S3**  Table S3 provides the shRNA constructs utilized in this manuscript as indicated by TRCN clone number. (DOCX)  Click here for additional data file
Genes (12): WASF1, ROCK1, SYNJ2, PICALM, ARPC1B, ASAP2, LIMK1, DIAPH1, EZR, VAV2, WAS, DNM2

Column: pone.0106151.s001.xls-Library_Gene_List-Table_S1_Thermo_Scientific_Dharmacon_siGENOME_siRNA_Library-_Human_Membrane_Trafficking
Caption: assembly and release. The siRNA library targets 140 membrane-trafficking genes (four siRNAs per gene) (**Table S1**)  Table of genes included in Thermo Scientific Dharmacon siGenome siRNA Library-Membrane Trafficking. (XLS)  Click here for additional data file
Genes (139): ARPC2, MAPK8IP3, EEA1, RAB6A, ITSN2, PIK3C2G, COPA, ARPC4, AP2B1, ACTR2, VPS4A, CIB1, ARF1, EPN3, NEDD4, GORASP1, HIP1R, CLTCL1, SYT1, ARPC3, ROCK1, RAB3B, CDC42, VCP, WASF2, SNX2, RAB6B, CFL1, ROCK2, WAS, CIB2, DNM3, ARF6, EFS, CBLB, BECN1, RAB8A, CLTA, EPN2, ARFIP2, NEDD4L, ATM, CBL, PACSIN1, VAV2, TNIK, RAB5B, AP1M1, SH3GLB1, HGS, AP2A2, TSG101, ATG12, PIP5K1A, SYT2, PI4KA, RAB3D, RAB8B, EZR, CAV3, BIN1, SNAP91, FYN, RAB2A, GRB2, ARRB1, ERC1, DAB2, VAPB, RAB11B, LIMK1, ADAM10, CAMK1, CBLC, RHOA, ASAP2, SEC13, EPS15L1, RAB4B, ATP6V0A1, VAMP2, EPS15, RAB4A, SH3GLB2, CLTC, SAR1A, PICALM, WASF3, ITSN1, SYNJ2, GIT1, RAB5A, AP3D1, ARPC5, CIB3, HIP1, DNM2, IP6K3, AMPH, RAB7B, CLINT1, RAB5C, AP2M1, SYNJ1, CAV1, CLTB, ARRB2, RAC1, RAB1A, MAPK8IP2, PIK3CG, DIAPH1, WASF1, CAV2, MAP4K2, VAMP1, AP4E1, AP1B1, ACTR3, RAB11FIP5, MAPK8IP1, CYTH3, ARPC1B, PAK1, AP1M2, NSF, EPN1, PDCD6IP, RAB29, STAU1, VAPA, RAB3C, RAB3A, SNX1, MAP1LC3A, DNM1, RAB11A, PACSIN3, AP2A1
